Paper: PMC4610301
Gene lists read by software from the paper's tables and supplementary files (Rummagene). Names were converted to human gene symbols, whatever the organism studied; row order is not kept.

Column: cr500457h.nxml--substrate
Caption: SIRT**1**  SIRT1 Deacetylation SubstrateshistonesH1H3H4chromatin modifying enzyme and structural proteinsDNMT1HDAC1hMOFP300PCAFSATB1SUV39H1TIP5TIP60transcription factorsARBMAL1c-JUNc-MYCCIITACRTC1CRTC2DCOH2E2F1ERαFOXA2FOXO1FOXO3aFOXO4FOXP3FXRHIF-1αHIF-2αHSF-1LXRαMeCP2MyoDNFATNHLH2NOTCHNPM1p53p73PER2PGC-1αPTF1ARARβRelA/p65RFX5SMAD3SMAD4SMAD7SREBP-1cSTAT3STAT5TAFI68TATYAP2β-cateninDNA damage repair-related substratesAPE1KU70MCM10NBS1WRNXPAother substratesAceCS1AKTATG5ATG7ATG8BCL6cortactinCREBeNOSEVI1HMGB1HMGCS1IRS-1IRS-2LIN28MMP2PARP1PGAM1PIP5KγPTENRBS6K1TauTDGTIAM1zyxin14-3–-3ζ
Genes (58): ACSS2, AKT1, APEX1, AR, ARHGAP24, ATG5, ATG7, BAZ2A, BCL6, BMAL1, CIITA, CREB1, CRTC1, CRTC2, DNMT1, E2F1, FOXA2, FOXO1, FOXO4, FOXP3, HDAC1, HMGB1, HMGCS1, IRS2, KAT2B, KAT5, KAT8, LIN28A, MCM10, MECOM, MMP2, NHLH2, NOS3, NPM1, NR1H4, PARP1, PCBD2, PER2, PGAM1, PTEN, PTF1A, RB1, RFX5, RPS6KB1, SATB1, SMAD3, SMAD4, SMAD7, STAT3, SUV39H1, TAT, TDG, TIAM1, WRN, XPA, XRCC6, YAP1, ZYX
